Source: Rummagene, which extracts columns of genes from supplementary tables. Genes are given as human symbols even where the study used another organism, and not in the table's order.

Genes (173): ESR1, EP300, CCND1, CDKN1B, HNF1A, PTPN11, HRAS, BRCA1, MED12, MAP2K1, TGFBR1, CDK4, ATR, BARD1, TSC1, PIK3R1, KIT, TNFAIP3, SMAD4, EGFR, MLH1, INPP4B, RNF43, MTOR, FANCA, CHEK1, IDH2, NRAS, BLM, GATA3, BCOR, RBM10, FOXP1, PMS2, CDK12, NBN, ASXL2, WT1, KEAP1, ERCC2, TP53, DNMT3A, MAP2K4, PDGFRA, MSH6, IDH1, CBFB, MAX, NSD1, SOX9, KDM6A, TERT, CHEK2, NF1, NF2, RIT1, RUNX1, POLE, NOTCH3, PAX5, PRKN, CDH1, RAD50, RAF1, CREBBP, PIK3CB, SMAD3, GRIN2A, RAC1, FUBP1, SMAD2, AXIN2, SMARCB1, ARID1B, MSH2, ARID1A, CDKN2A, STK11, AXIN1, XPO1, ARID5B, GNAS, LATS2, PTPRS, ERBB2, RECQL4, TET2, PIK3R3, RHOA, MAP3K1, EZH2, PTPRT, PMS1, DNMT3B, PTCH1, FGFR3, KMT2C, ATRX, ALK, TBX3, TSC2, PTEN, KRAS, PIK3R2, RB1, PARP1, ATM, MEN1, TOP1, FAT1, BRCA2, ARID2, NCOR1, ASXL1, RASA1, CIC, KDM5C, GNAQ, PPP2R1A, PALB2, PBRM1, FLCN, AR, NFE2L2, SMARCA4, ERBB3, TET1, FGFR2, SETD2, JAK1, NOTCH1, TGFBR2, DIS3, SPOP, CBL, FANCC, EPHA3, CTNNB1, TP63, U2AF1, BRAF, GNA11, DAXX, NOTCH4, VHL, NOTCH2, MET, MYCN, CDC73, PIK3CA, BMPR1A, DICER1, CTCF, FBXW7, MRE11, SOX17, PAK5, FOXA1, PTPRD, CASP8, B2M, BRIP1, SPEN, STAG2, APC, SUFU, BAP1, EIF1AX, ERBB4, AKT1, SF3B1, CDKN1A, LATS1
Column: 41588_2024_1969_MOESM3_ESM.xlsx-Supplementary_Table_1-Unnamed_1

Genes (6): PPP2R1A, SETD2, POLE, EGFR, KRAS, BAP1
Column: 41588_2024_1969_MOESM3_ESM.xlsx-Supplementary_Table_2-Unnamed_1

Paper: PMC11549034
